Gene lists read by software from the paper's tables and supplementary files (Rummagene). Names were converted to human gene symbols, whatever the organism studied; row order is not kept.

Genes (9): C3, VWF, PLG, ERVW-1, VTN, FN1, TNF, IL6, TLR2
Column: 12934_2025_Article_2645.nxml-Table_2-Name

Paper: PMC11889860
